Paper: PMC11973291
Gene lists read by software from the paper's tables and supplementary files (Rummagene). Names were converted to human gene symbols, whatever the organism studied; row order is not kept.

Column: fnmol-18-1460403.nxml-Table_2-Gene_name
Genes (19): APOF, HRG, HBD, LBP, SAA4, ENO2, C1QA, PF4, ORM1, NGEF, ACTG1, CPN2, APOC1, BRD8, LDHA, HSP90AB1, HBB, C16orf46, ALDOB

Column: fnmol-18-1460403.nxml-Table_4-Gene_name
Genes (8): SERPINA7, HABP2, LBP, ERN1, THBS1, HBD, C8A, APOL1

Column: fnmol-18-1460403.nxml-Table_6-Gene_name
Genes (5): FN1, SERPINA10, C7, RBP4, PPBP
